Paper: PMC12029392
Gene lists read by software from the paper's tables and supplementary files (Rummagene). Names were converted to human gene symbols, whatever the organism studied; row order is not kept.

Column: JCVJS-16-96.nxml-Table_1-Vertebral_level
Genes (6): C2, C3, C4A, C5, C6, C7
